Paper: PMC11320025
Source: Rummagene, which extracts columns of genes from supplementary tables. Genes are given as human symbols even where the study used another organism, and not in the table's order.

Column: crc-24-0113.nxml--Gene
Genes (53): AHCY AKT1 AKT2 ALB APRT ARHGAP1 ARPC4 ATF4 CCT3 CCT8 CPNE1 DCXR DECR1 EIF2A EIF2AK3 EIF2S1 EIF3E EIF4A1 EIF4E EIF4EBP1 EIF5 ETFB GFUS GSK3B HADHB HK1 ILF2 ILF3 KRAS MAPK1 MDH2 MTOR MYC PCBP1 PCBP2 PDIA6 PHB1 PHB2 PIGR PIK3CA PIK3CB PSMA6 PTEN RICTOR RPS6KB1 SDHA SEPTIN2 SLC25A3 TNF TSC1 TSC2 TUFM XRCC5

Column: crc-24-0113_supplementary_table_s1_suppst1.pdf-0-GENE_NAME
Genes (33): AHCY ALB APRT ARHGAP1 ARPC4 ATP5MF ATP5PO CBR1 CCT3 CCT8 CPNE1 DCXR DECR1 ETFB HADHB HK1 HNRNPF HNRNPL HSP90AB1 HSPB1 ILF2 ILF3 LGALS3 MDH2 PCBP1 PCBP2 PDIA6 PHB1 PHB2 PIGR PSMA6 RPL10A RPL11

Column: crc-24-0113_supplementary_table_s1_suppst1.pdf-1-RPL18
Genes (15): GFUS RPL27A RPL3 RPLP0 RPS16 RPS17 RPS18 RPS2 RPS3A RPS9 SAR1A SDHA SLC25A3 TUFM XRCC5

Column: crc-24-0113_supplementary_table_s2_suppst2.pdf-0-Unnamed_1
Genes (29): ARPC4 CBR1 CCT3 CPNE1 EIF2AK3 EIF2S1 EIF3E EIF4E GFUS HADHB HNRNPL HSP90AB1 HSPB1 LGALS3 MTOR PCBP1 PDIA6 PHB1 PHB2 PIGR PIK3CB RPL27A RPL3 RPS2 RPS3A RPS9 SEPTIN2 TUFM XRCC5

Column: crc-24-0113_supplementary_table_s2_suppst2.pdf-1-Unnamed_1
Genes (12): ALB ARHGAP1 ATF4 EIF4A1 EIF5 ETFB HSPA5 ILF2 ILF3 MAPK1 MDH2 RPS6KB1

Column: crc-24-0113_supplementary_table_s3_suppst3.pdf-1-Upstream_Regulator
Genes (7): APP MAPT MYC MYCN RICTOR TP53 YAP1
